Gene lists read by software from the paper's tables and supplementary files (Rummagene). Names were converted to human gene symbols, whatever the organism studied; row order is not kept.

Genes (48): ARIH2, BAG5, BICC1, CAPNS1, CCDC6, CCND1, CLIP1, CLPTM1L, COX5B, DNAJB2, EIF2AK2, FBXW2, FEZ2, FH, FNBP1, GGNBP2, GNAQ, GUK1, KIRREL1, LAMB2, NDUFS1, NIPA2, NR3C1, OSMR, PEAK1, PHF3, POLR2C, PPIG, PPP4R1, PRKD3, PSMA3, PSMB3, RABAC1, RALGAPB, SCAF8, SENP6, SMAD5, SPEN, SRSF10, TNKS2, TOLLIP, TRAF7, TSPYL1, UBR4, VDAC3, WDR48, ZBED1, ZDHHC8
Column: 10020_2023_629_MOESM3_ESM.xlsx-AF_3b_Intersect_Sets-0Gray_N0_Hypo
Caption: microarray data and thus computed bimodal genes using Gaussian distribution, we used SIBERG (version 2.0.**3**)  Additional file 3. Gene lists that were used as backgrounds in the gene ontology over-representation analyses

Genes (43): AFF2, ALDH1A1, ATF4, ATP10A, BMERB1, CAMK1D, CLIC2, COL16A1, COL7A1, CRIP2, DKK2, EPHB2, FBLN5, FSTL3, GRAMD2B, HAPLN3, IL1R1, ITGA1, KCTD15, KLF2, LAYN, LOXL3, LPAR1, MAGI1, MAN1C1, MLPH, MSRB3, OAF, PLEKHA4, RCN3, RIPOR3, RPS6KA2, SAMD11, SERTAD4, SLC44A2, SREBF2, TBX15, TBX5, TJP2, TMEM45A, TRIL, VSTM4, WNT2
Column: 10020_2023_629_MOESM3_ESM.xlsx-AF_3b_Intersect_Sets-0Gray_N0_Hyper_0_05Gray_N0_Hyper_2Gray_N0_Hyper

Genes (41): ABCF3, ARID1A, CABIN1, CCM2, CD2BP2, CFAP97, CIRBP, CPSF1, DCAF10, DPF2, EP400, ERGIC2, FBXO11, FKBP9, FOXJ3, GRHPR, GTF2H1, INTS11, KCTD2, LAMC1, NUDC, PATL1, PPP1R10, PRDX5, PSMD4, PSMD5, RBM23, RDX, RPS11, RPS19, SELENOM, SIGMAR1, SPATS2L, SRPK2, SSR4, STK25, TMEM184B, USP48, WASL, WDR46, ZMIZ1
Column: 10020_2023_629_MOESM3_ESM.xlsx-AF_3b_Intersect_Sets-0_05Gray_N0_Hypo

Genes (38): ANXA11, ASAP1, ATL3, ATP9A, CLASP1, CNN3, CST3, CXXC5, FKBP1A, GET3, GLB1, GPSM1, LIMA1, MAGT1, MARK3, MBD1, MSH6, MVP, PEF1, PPP1R8, PPP2R5D, PTP4A1, RAD21, RAD23A, RBM12, RCC1L, RPL23, SAR1B, SIN3A, SLC39A14, SMARCA2, SRP9, TMED4, TRIP6, TULP3, TXNRD1, ULK1, YBX3
Column: 10020_2023_629_MOESM3_ESM.xlsx-AF_3b_Intersect_Sets-2Gray_N0_Hypo

Genes (29): ABHD4, ANGPT1, ATP8B2, CCDC71L, CRYZ, DIO2, DNAJC15, EIF3F, FGF5, IER3, KCNK15, LRP5, LTBP3, NRP1, PC, PDIA4, RALGPS2, RGMB, ROBO1, RPL11, RPL13A, RPL3, RPS14, RPS24, RRAS, SCG5, SETBP1, SLC25A6, TIPE3
Column: 10020_2023_629_MOESM3_ESM.xlsx-AF_3b_Intersect_Sets-0_05Gray_N2plus_Hyper

Genes (30): ARL6IP5, BEX3, BTG1, CIC, CSNK1G2, CTDSPL, DDX18, DDX46, DYNC1LI2, EXOC5, FUCA2, GPBP1, GRINA, HGSNAT, MAN1B1, MBOAT7, N4BP1, NUP133, PACSIN2, PEX26, PFN1, PRKCSH, RANBP9, RELA, RPL22, SDC4, SLC12A4, SRP54, TRIM22, ZFYVE1
Column: 10020_2023_629_MOESM3_ESM.xlsx-AF_3b_Intersect_Sets-2Gray_N2plus_Hypo

Genes (26): ADAM19, ATP2B1, CHLSN, DDIT4, DPYSL4, EIF3G, EIF4EBP1, EPG5, EPHB3, FAM107B, FYN, GADD45B, HK2, IL1RAP, MBOAT2, NDST1, P3H4, P4HA1, PLOD1, PRPS1, RBPMS, RETREG1, SH3KBP1, SQOR, TWIST1, WSB2
Column: 10020_2023_629_MOESM3_ESM.xlsx-AF_3b_Intersect_Sets-0Gray_N0_Hyper

Genes (28): AMIGO2, ARHGEF3, CCDC85B, CDKN2B, EEPD1, FAM20C, FERMT2, FYCO1, GLT8D2, HAND2, IFFO1, IFIT3, IL17RD, LONP1, MTHFD2, MYO10, NEXN, NFE2L1, NRG1, P3H1, PAWR, PVR, S1PR1, SH3BP4, SHMT2, SLC6A9, TRIM47, USP53
Column: 10020_2023_629_MOESM3_ESM.xlsx-AF_3b_Intersect_Sets-0Gray_N0_Hyper_0_05Gray_N0_Hyper

Genes (27): ADGRL4, ALDH3B1, AP1S2, ARHGAP24, CALHM5, CAT, CILP2, CLIC4, CSRP2, CTHRC1, EPRS1, GBP2, HSPA2, IGBP1, KAZALD1, LMOD1, MX2, NFIL3, NUSAP1, PDE1C, PNMA8A, PYGL, RPL14, ST3GAL5, STMN1, TM4SF1, UBXN1
Column: 10020_2023_629_MOESM3_ESM.xlsx-AF_3b_Intersect_Sets-0_05Gray_N0_Hyper

Genes (27): ARF6, ATP6V0E1, CAD, CAPN2, CNOT1, DAD1, DHX36, EIF4E2, EIF5, EMC4, FURIN, GPX1, GSTP1, GYG1, ISLR, MINK1, MRC2, PI4KA, PPP1CA, PPP2R5E, PSMC4, PSMD12, RAB5C, SMIM15, TMEM131, UBB, WBP11
Column: 10020_2023_629_MOESM3_ESM.xlsx-AF_3b_Intersect_Sets-0Gray_N0_Hypo_0_05Gray_N0_Hypo_2Gray_N0_Hypo

Genes (26): AFF4, B2M, CHD9, CSTB, EBF2, EDEM3, GPD2, GPX4, HOOK3, KMT2D, LRRC2, NBL1, NCOA2, NDN, PCDHGB7, PLBD2, RTL5, SBNO1, SCAMP4, SLC44A1, SNX29, STEAP1, TAOK1, TMEM176A, UBR5, USP34
Column: 10020_2023_629_MOESM3_ESM.xlsx-AF_3b_Intersect_Sets-2Gray_N1_Hyper

Genes (26): ACTN4, CBX6, CCND2, CD99L2, CYP26B1, ETS2, FAP, HECTD3, HOXC9, HSPB1, IRX1, ITPR2, KCNK6, NDFIP2, NIPAL3, OSBPL10, PGM1, PHACTR2, PRRX1, RNF187, SLC1A1, SPECC1, SSPN, TEAD1, TK1, TNS1
Column: 10020_2023_629_MOESM3_ESM.xlsx-AF_3b_Intersect_Sets-2Gray_N0_Hyper

Genes (21): ABI1, ADGRA2, CAMSAP2, CAPZA1, CBX5, CSNK1A1, EP300, GOLIM4, HM13, NDUFS2, NUTF2, PRKDC, ROCK2, SETX, SFXN3, SMPD1, SRRT, SUN2, TUFM, UBE2E1, UBE3A
Column: 10020_2023_629_MOESM3_ESM.xlsx-AF_3b_Intersect_Sets-0Gray_N0_Hypo_0_05Gray_N0_Hypo

Genes (20): AP2A1, APP, CAPN1, CMTR1, CRNKL1, CUL2, ELMO2, HARS1, IRF2BPL, LRRFIP1, MRPS16, NSFL1C, PDXK, POLR2E, PSMB6, PTPA, RBM25, SEC24B, UBE2Q2, UBLCP1
Column: 10020_2023_629_MOESM3_ESM.xlsx-AF_3b_Intersect_Sets-0_05Gray_N0_Hypo_2Gray_N0_Hypo

Genes (20): CHD8, CKAP5, DLST, DYNC1I2, ETF1, FLII, GTF3C1, HNRNPR, MACROH2A1, MAP4, MCMBP, PKM, PSMD11, PWP1, RXRA, SBDS, SF3B1, XPO7, ZMYM4, ZNF207
Column: 10020_2023_629_MOESM3_ESM.xlsx-AF_3b_Intersect_Sets-0Gray_N0_Hypo_0Gray_N1_Hypo_0_05Gray_N0_Hypo_0_05Gray_N1_Hypo_0_05Gray_N2plus_Hypo_2Gray_N0_Hypo_2Gray_N1_Hypo_2Gray_N2plus_Hypo

Genes (20): ATN1, CHID1, EIF4G3, FAF2, GCN1, PAFAH1B1, PARK7, PCM1, POLR2A, RRAGA, SAE1, SCYL1, SMAD4, SOD1, SSB, TOR1AIP1, TXNL1, USP22, YLPM1, YTHDF1
Column: 10020_2023_629_MOESM3_ESM.xlsx-AF_3b_Intersect_Sets-0Gray_N0_Hypo_0Gray_N1_Hypo_0Gray_N2plus_Hypo_0_05Gray_N0_Hypo_0_05Gray_N1_Hypo_0_05Gray_N2plus_Hypo_2Gray_N0_Hypo_2Gray_N2plus_Hypo

Genes (19): ATXN7L3, BLOC1S6, CDV3, CUL4A, DARS1, DYNLL1, FBXO7, HNRNPM, HSPA9, LRRC41, MLLT1, MYO9B, PPP2CB, SERINC3, SERP1, SYMPK, TMEM14C, YTHDF2, ZCCHC24
Column: 10020_2023_629_MOESM3_ESM.xlsx-AF_3b_Intersect_Sets-0Gray_N0_Hypo_0Gray_N1_Hypo_0Gray_N2plus_Hypo_0_05Gray_N0_Hypo_0_05Gray_N1_Hypo_2Gray_N0_Hypo_2Gray_N1_Hypo_2Gray_N2plus_Hypo

Genes (18): ABHD14B, AR, CACNA1G, DDR2, FMN2, FOXN3, GNS, GPC1, KDM7A, MANBA, MEGF8, MEGF9, PHKG1, RPS28, SLC1A2, TFPI2, UGGT1, VAT1L
Column: 10020_2023_629_MOESM3_ESM.xlsx-AF_3b_Intersect_Sets-0_05Gray_N1_Hyper

Genes (18): CABLES1, CLCN7, DDX21, EHD1, FLRT2, FRYL, MACF1, MDN1, PBXIP1, PHLDB2, PKD1, RPS2, STC1, SYT14, TOP1MT, TRIO, ZNF581, ZYX
Column: 10020_2023_629_MOESM3_ESM.xlsx-AF_3b_Intersect_Sets-0Gray_N1_Hyper

Genes (17): C1QTNF6, F2RL2, FBXO32, GPRC5B, KCNMA1, MEDAG, NFASC, NTNG1, PALLD, PCK2, PDGFD, PMEPA1, PODXL, S100A10, SEL1L3, THRB, TRIB2
Column: 10020_2023_629_MOESM3_ESM.xlsx-AF_3b_Intersect_Sets-0Gray_N0_Hyper_0Gray_N2plus_Hyper_0_05Gray_N0_Hyper_0_05Gray_N2plus_Hyper_2Gray_N0_Hyper_2Gray_N2plus_Hyper

Genes (18): ADAMTS8, CCN1, DUSP1, EGR1, LOXL2, OLFM2, PLA2G2A, PPL, PRKG2, PRSS12, PTPN14, PTPRN, RASSF2, SCARA5, SYNE3, SYNPO2, TENM4, TPM2
Column: 10020_2023_629_MOESM3_ESM.xlsx-AF_3b_Intersect_Sets-0Gray_N0_Hyper_0Gray_N1_Hyper_0Gray_N2plus_Hyper_2Gray_N0_Hyper_2Gray_N1_Hyper_2Gray_N2plus_Hyper

Genes (18): BACE1, CDC37, COPS7A, CSNK2A2, DAG1, DHX38, DNM2, EIF4EBP2, EXOC4, MGAT1, PCBP1, POLDIP3, PPP6R1, PSMD8, SMARCA1, STIP1, TCEAL8, UBQLN2
Column: 10020_2023_629_MOESM3_ESM.xlsx-AF_3b_Intersect_Sets-0Gray_N0_Hypo_0Gray_N1_Hypo_0Gray_N2plus_Hypo_0_05Gray_N0_Hypo_0_05Gray_N2plus_Hypo_2Gray_N0_Hypo_2Gray_N1_Hypo_2Gray_N2plus_Hypo

Genes (18): ACTR10, ADNP, ARPC3, ATP5F1C, CORO1C, DAB2, ERBB2, FYTTD1, H3-3B, HUWE1, MYOF, NUDCD3, PPP2CA, PSMA4, PSMD3, QRICH1, SAR1A, SUMO1
Column: 10020_2023_629_MOESM3_ESM.xlsx-AF_3b_Intersect_Sets-0Gray_N0_Hypo_0Gray_N1_Hypo_0Gray_N2plus_Hypo_0_05Gray_N0_Hypo_0_05Gray_N1_Hypo_0_05Gray_N2plus_Hypo_2Gray_N0_Hypo_2Gray_N1_Hypo

Genes (17): ARHGDIA, BAG3, CUL4B, FKBP8, GPX8, MARCKS, PHRF1, SEC22C, SGCB, STRN4, SYPL1, TCTN3, TMEM250, TXNDC15, VARS1, ZMAT3, ZSWIM8
Column: 10020_2023_629_MOESM3_ESM.xlsx-AF_3b_Intersect_Sets-0_05Gray_N2plus_Hypo

Genes (16): ADGRE5, CDC42EP1, COXFA4L2, CREB3L1, DDX5, GRIA3, HEXA, KAT6B, MYO9A, PCDHGA10, PTPRS, SAMD8, SOS1, SRGAP1, TUBB4B, ZNF704
Column: 10020_2023_629_MOESM3_ESM.xlsx-AF_3b_Intersect_Sets-0Gray_N2plus_Hyper

Genes (16): AP2S1, ATP6V1B2, GGCX, GLYR1, LDHA, LHFPL6, LMNB2, MYBBP1A, PARP1, PSMD7, RPL4, RTF2, SPTLC2, STX12, TMEM259, TPI1
Column: 10020_2023_629_MOESM3_ESM.xlsx-AF_3b_Intersect_Sets-2Gray_N1_Hypo

Genes (16): BAG6, BSG, CD59, GDE1, LAMP1, MAN2B2, MTCH2, NDFIP1, PEBP1, RASA3, RCN1, TLE5, TMEM9B, TNPO2, TPRG1L, ZNF146
Column: 10020_2023_629_MOESM3_ESM.xlsx-AF_3b_Intersect_Sets-0Gray_N0_Hypo_0Gray_N2plus_Hypo_0_05Gray_N0_Hypo_0_05Gray_N2plus_Hypo_2Gray_N0_Hypo_2Gray_N2plus_Hypo

Genes (15): ALPL, ATRN, DDX3X, DUSP4, EIF1AX, HSD17B12, HUNK, ID2, LGALS1, MAP1A, MXRA7, NEO1, PEAR1, PRKCE, TRPS1
Column: 10020_2023_629_MOESM3_ESM.xlsx-AF_3b_Intersect_Sets-2Gray_N2plus_Hyper

Genes (13): ADM2, ANXA4, CD36, CNN2, COPZ2, EDEM1, FGF2, G6PD, KRT19, NFIB, PDE1A, PTPRF, TMEM65
Column: 10020_2023_629_MOESM3_ESM.xlsx-AF_3b_Intersect_Sets-0Gray_N0_Hyper_2Gray_N0_Hyper

Genes (15): CDC5L, CPSF2, CYB5B, DNAJB12, H2AZ2, HSPH1, NAP1L4, NCOR2, PHF12, PRMT2, PSMD14, PXN, RAB21, SCAMP3, TNRC18
Column: 10020_2023_629_MOESM3_ESM.xlsx-AF_3b_Intersect_Sets-0Gray_N0_Hypo_2Gray_N0_Hypo

Genes (12): FST, GAS7, MGST1, NUPR1, POGLUT3, PTTG1IP, RIPOR2, SEMA3F, SLC35E2B, TCIRG1, TMEM47, VIM
Column: 10020_2023_629_MOESM3_ESM.xlsx-AF_3b_Intersect_Sets-0Gray_N2plus_Hyper_0_05Gray_N2plus_Hyper_2Gray_N2plus_Hyper

Genes (12): ABL1, ACTN1, CD276, CDK4, CRTAP, FAM53C, RPS25, SDC3, SERTAD2, TMEM109, TMEM230, UBL3
Column: 10020_2023_629_MOESM3_ESM.xlsx-AF_3b_Intersect_Sets-0Gray_N2plus_Hypo

Genes (11): BOD1, CHP1, EIF3D, EIF3H, GTF2F1, OXA1L, PCBP2, RSL1D1, SNX14, TOR1B, VTI1B
Column: 10020_2023_629_MOESM3_ESM.xlsx-AF_3b_Intersect_Sets-0Gray_N2plus_Hypo_2Gray_N2plus_Hypo

Genes (12): CARM1, CLCN3, DBN1, DFFA, EPS8, FAM20B, GOLGA7, GPR107, NELFCD, PTPN9, SLC16A1, SMARCC1
Column: 10020_2023_629_MOESM3_ESM.xlsx-AF_3b_Intersect_Sets-0Gray_N1_Hypo

Genes (12): ARHGEF40, ASNSD1, DHX29, OPA1, PPP3CA, PRKAG1, PSMD6, TMCO1, USP19, VASN, ZMAT2, ZNFX1
Column: 10020_2023_629_MOESM3_ESM.xlsx-AF_3b_Intersect_Sets-0Gray_N0_Hypo_0_05Gray_N0_Hypo_2Gray_N0_Hypo_2Gray_N1_Hypo

Genes (11): CFH, CH25H, DRAM1, IRAG1, LITAF, LY6E, NSDHL, NT5DC2, PCDHGC3, SH3PXD2A, TKT
Column: 10020_2023_629_MOESM3_ESM.xlsx-AF_3b_Intersect_Sets-0Gray_N0_Hyper_0Gray_N1_Hyper_0_05Gray_N0_Hyper_0_05Gray_N1_Hyper_2Gray_N0_Hyper_2Gray_N1_Hyper

Genes (11): DVL3, EMP1, GDI1, HADHA, MGRN1, NAB2, NCLN, PKN1, TMED7, XPO5, ZFAND5
Column: 10020_2023_629_MOESM3_ESM.xlsx-AF_3b_Intersect_Sets-0_05Gray_N1_Hypo

Genes (11): ANXA6, ARF3, CPSF7, EI24, GNA11, KEAP1, MLF2, OAZ2, SKI, SMARCA4, TNPO3
Column: 10020_2023_629_MOESM3_ESM.xlsx-AF_3b_Intersect_Sets-0Gray_N0_Hypo_0Gray_N2plus_Hypo_0_05Gray_N0_Hypo_0_05Gray_N1_Hypo_0_05Gray_N2plus_Hypo_2Gray_N0_Hypo_2Gray_N1_Hypo_2Gray_N2plus_Hypo

Genes (11): BZW1, CALM3, FKBP15, KPNA4, LONP2, NDRG1, RAF1, RSU1, SNX33, TTL, ZFP91
Column: 10020_2023_629_MOESM3_ESM.xlsx-AF_3b_Intersect_Sets-0Gray_N0_Hypo_0Gray_N1_Hypo_0_05Gray_N0_Hypo_0_05Gray_N1_Hypo_2Gray_N0_Hypo_2Gray_N1_Hypo_2Gray_N2plus_Hypo

Genes (10): AP2B1, CYB5R3, DCTN2, FAM8A1, NFE2L2, PDAP1, PIGT, PJA2, SAP18, TGOLN2
Column: 10020_2023_629_MOESM3_ESM.xlsx-AF_3b_Intersect_Sets-0Gray_N0_Hypo_0Gray_N1_Hypo_0Gray_N2plus_Hypo_0_05Gray_N0_Hypo_0_05Gray_N2plus_Hypo_2Gray_N0_Hypo_2Gray_N2plus_Hypo

Genes (10): CIZ1, CTDSP1, IFNAR1, PCYOX1, SAMD4B, SLC25A5, SNX2, SPPL3, STAT6, TMX4
Column: 10020_2023_629_MOESM3_ESM.xlsx-AF_3b_Intersect_Sets-0Gray_N2plus_Hypo_0_05Gray_N2plus_Hypo_2Gray_N2plus_Hypo

Genes (10): AKT1, ATP6V1E1, CAMKK2, NIBAN2, PHAX, QKI, RHOQ, SPTAN1, TOX4, UBE2L3
Column: 10020_2023_629_MOESM3_ESM.xlsx-AF_3b_Intersect_Sets-0Gray_N0_Hypo_0Gray_N2plus_Hypo_0_05Gray_N0_Hypo_0_05Gray_N2plus_Hypo_2Gray_N0_Hypo_2Gray_N1_Hypo_2Gray_N2plus_Hypo

Genes (10): ARPC4, CFL1, CNIH1, GOLM1, HDLBP, IARS2, MAPK1IP1L, NFATC4, UBE4B, VMP1
Column: 10020_2023_629_MOESM3_ESM.xlsx-AF_3b_Intersect_Sets-0Gray_N0_Hypo_0Gray_N1_Hypo_0_05Gray_N0_Hypo_0_05Gray_N1_Hypo_2Gray_N0_Hypo_2Gray_N1_Hypo

Genes (9): CMKLR2, CYB561A3, KCNK2, LAMB1, NEK6, PTPRB, SAV1, STMN3, TCF7
Column: 10020_2023_629_MOESM3_ESM.xlsx-AF_3b_Intersect_Sets-0_05Gray_N0_Hyper_2Gray_N0_Hyper

Genes (9): COPS4, ECE1, KCTD20, SMIM14, STAT1, TMEM167A, TMEM98, VAMP7, XBP1
Column: 10020_2023_629_MOESM3_ESM.xlsx-AF_3b_Intersect_Sets-0Gray_N1_Hypo_2Gray_N1_Hypo

Genes (9): ARPC5, CLIC1, DCAF6, EWSR1, GLUD1, LARS1, RYBP, SLAIN2, TNS2
Column: 10020_2023_629_MOESM3_ESM.xlsx-AF_3b_Intersect_Sets-0Gray_N1_Hypo_0_05Gray_N1_Hypo_2Gray_N1_Hypo

Genes (8): AKR1B1, CKB, CRYBG1, EMP3, LAMA2, PLK2, PPP1CB, QPCT
Column: 10020_2023_629_MOESM3_ESM.xlsx-AF_3b_Intersect_Sets-0_05Gray_N2plus_Hyper_2Gray_N2plus_Hyper

Genes (8): ATP13A3, DLC1, FGF7, HELZ, ITGA8, MYCBP2, QSOX1, SACS
Column: 10020_2023_629_MOESM3_ESM.xlsx-AF_3b_Intersect_Sets-0Gray_N1_Hyper_2Gray_N1_Hyper

Genes (8): ANKH, BASP1, EGFR, JCAD, MMP2, PDLIM5, S100A4, SEPTIN9
Column: 10020_2023_629_MOESM3_ESM.xlsx-AF_3b_Intersect_Sets-0Gray_N0_Hyper_0Gray_N2plus_Hyper_0_05Gray_N0_Hyper_0_05Gray_N2plus_Hyper_2Gray_N0_Hyper_2Gray_N1_Hyper_2Gray_N2plus_Hyper

Genes (8): AHNAK, LARP1, RBFOX2, RNH1, RPL27, SEC11A, SERF2, WASF2
Column: 10020_2023_629_MOESM3_ESM.xlsx-AF_3b_Intersect_Sets-0Gray_N0_Hypo_0Gray_N1_Hypo_0_05Gray_N0_Hypo_2Gray_N0_Hypo

Genes (8): BNIP3L, CLMP, CLSTN1, HNRNPD, LAMP2, PARVA, TMEM50A, TSLIG3A
Column: 10020_2023_629_MOESM3_ESM.xlsx-AF_3b_Intersect_Sets-0Gray_N0_Hypo_0Gray_N1_Hypo_0Gray_N2plus_Hypo_0_05Gray_N1_Hypo_0_05Gray_N2plus_Hypo_2Gray_N1_Hypo_2Gray_N2plus_Hypo

Genes (7): GEM, OGFRL1, PEX6, SLC30A7, TGFBR2, TMEM147, VPS13D
Column: 10020_2023_629_MOESM3_ESM.xlsx-AF_3b_Intersect_Sets-0_05Gray_N1_Hyper_2Gray_N1_Hyper

Genes (7): ABCA6, FIBIN, LIMK1, MAP1B, PODN, SHC3, ZNF358
Column: 10020_2023_629_MOESM3_ESM.xlsx-AF_3b_Intersect_Sets-0Gray_N0_Hyper_0Gray_N1_Hyper_0_05Gray_N0_Hyper_0_05Gray_N1_Hyper_0_05Gray_N2plus_Hyper_2Gray_N0_Hyper_2Gray_N1_Hyper

Genes (7): BLOC1S2, HBP1, KDM4A, MOB3A, TIPRL, TNFRSF10B, UBE2N
Column: 10020_2023_629_MOESM3_ESM.xlsx-AF_3b_Intersect_Sets-2Gray_N0_Hypo_2Gray_N1_Hypo

Genes (7): COL6A3, GAPDH, HINT1, OGDH, RPL5, TARDBP, TNFAIP1
Column: 10020_2023_629_MOESM3_ESM.xlsx-AF_3b_Intersect_Sets-0_05Gray_N1_Hypo_2Gray_N1_Hypo

Genes (7): AGFG1, ARL6IP1, C9orf78, GAK, OGFOD1, SF1, ZDHHC20
Column: 10020_2023_629_MOESM3_ESM.xlsx-AF_3b_Intersect_Sets-0Gray_N0_Hypo_0_05Gray_N0_Hypo_2Gray_N0_Hypo_2Gray_N2plus_Hypo

Genes (7): ARHGAP17, ATP5F1E, RTRAF, SLC35B2, SLC39A1, SUPT5H, THRAP3
Column: 10020_2023_629_MOESM3_ESM.xlsx-AF_3b_Intersect_Sets-0Gray_N0_Hypo_0Gray_N2plus_Hypo_0_05Gray_N0_Hypo_2Gray_N0_Hypo

Genes (7): ATXN7L3B, COL6A2, DSTN, MAGED2, PPM1G, SSRP1, WDR1
Column: 10020_2023_629_MOESM3_ESM.xlsx-AF_3b_Intersect_Sets-0Gray_N0_Hypo_0Gray_N1_Hypo_0Gray_N2plus_Hypo_0_05Gray_N0_Hypo_0_05Gray_N1_Hypo_0_05Gray_N2plus_Hypo_2Gray_N1_Hypo_2Gray_N2plus_Hypo

Genes (6): GBP3, ITGB5, RASSF8, SLC2A6, TMBIM1, TMEM176B
Column: 10020_2023_629_MOESM3_ESM.xlsx-AF_3b_Intersect_Sets-0Gray_N1_Hyper_0_05Gray_N1_Hyper_2Gray_N1_Hyper

Genes (6): CD248, CYP24A1, MT-CO1, PEG10, REEP3, SIAE
Column: 10020_2023_629_MOESM3_ESM.xlsx-AF_3b_Intersect_Sets-0Gray_N1_Hyper_0Gray_N2plus_Hyper_0_05Gray_N1_Hyper_0_05Gray_N2plus_Hyper_2Gray_N1_Hyper_2Gray_N2plus_Hyper

Genes (6): BIRC6, OGN, PDGFRA, PLXNA4, RECK, RGS4
Column: 10020_2023_629_MOESM3_ESM.xlsx-AF_3b_Intersect_Sets-0Gray_N1_Hyper_0Gray_N2plus_Hyper_0_05Gray_N0_Hyper_0_05Gray_N1_Hyper_0_05Gray_N2plus_Hyper_2Gray_N1_Hyper_2Gray_N2plus_Hyper

Genes (6): AHNAK2, ASAH1, GRN, GYPC, RGCC, TCN2
Column: 10020_2023_629_MOESM3_ESM.xlsx-AF_3b_Intersect_Sets-0Gray_N0_Hyper_0Gray_N1_Hyper_0_05Gray_N0_Hyper_0_05Gray_N1_Hyper_2Gray_N1_Hyper

Genes (6): ACVR2A, C1R, CHN1, LARGE1, MTSS1, RNF144A
Column: 10020_2023_629_MOESM3_ESM.xlsx-AF_3b_Intersect_Sets-0Gray_N0_Hyper_0Gray_N1_Hyper_0_05Gray_N0_Hyper_0_05Gray_N1_Hyper_2Gray_N0_Hyper

Genes (6): ANLN, BHLHE40, CCPG1, NIBAN1, RPS23, SLC6A6
Column: 10020_2023_629_MOESM3_ESM.xlsx-AF_3b_Intersect_Sets-0Gray_N0_Hyper_0Gray_N1_Hyper_0Gray_N2plus_Hyper_0_05Gray_N0_Hyper_0_05Gray_N2plus_Hyper_2Gray_N0_Hyper_2Gray_N2plus_Hyper

Genes (6): ANTXR2, CD164, GOLGA5, IDS, TMX3, TOMM22
Column: 10020_2023_629_MOESM3_ESM.xlsx-AF_3b_Intersect_Sets-0_05Gray_N2plus_Hypo_2Gray_N2plus_Hypo

Genes (6): ARF5, CREBBP, DNTTIP2, FUBP3, PPIA, RPLP1
Column: 10020_2023_629_MOESM3_ESM.xlsx-AF_3b_Intersect_Sets-0Gray_N0_Hypo_0_05Gray_N0_Hypo_0_05Gray_N1_Hypo_2Gray_N0_Hypo

Genes (6): AP3M1, CDK13, GOLGB1, MMP14, P3H3, TMSB10
Column: 10020_2023_629_MOESM3_ESM.xlsx-AF_3b_Intersect_Sets-0Gray_N0_Hypo_0Gray_N1_Hypo_0_05Gray_N0_Hypo

Genes (6): ARHGAP35, HNRNPUL2, KIF3B, MRPL3, MRPS27, UBE3C
Column: 10020_2023_629_MOESM3_ESM.xlsx-AF_3b_Intersect_Sets-0Gray_N0_Hypo_0Gray_N1_Hypo_0Gray_N2plus_Hypo_0_05Gray_N0_Hypo_0_05Gray_N1_Hypo_2Gray_N0_Hypo_2Gray_N1_Hypo

Genes (5): LNPEP, POU2F2, PYGB, WDFY3, WEE1
Column: 10020_2023_629_MOESM3_ESM.xlsx-AF_3b_Intersect_Sets-2Gray_N1_Hyper_2Gray_N2plus_Hyper

Genes (5): NQO1, PCDH18, RPL13, TUBB6, WNT5B
Column: 10020_2023_629_MOESM3_ESM.xlsx-AF_3b_Intersect_Sets-0_05Gray_N2plus_Hyper_2Gray_N0_Hyper

Genes (5): DCHS1, FOXP1, GGT5, MICAL1, PXK
Column: 10020_2023_629_MOESM3_ESM.xlsx-AF_3b_Intersect_Sets-0Gray_N2plus_Hyper_2Gray_N2plus_Hyper

Genes (5): APOL3, DDAH2, HMGA2, SLC17A5, ZNF219
Column: 10020_2023_629_MOESM3_ESM.xlsx-AF_3b_Intersect_Sets-0Gray_N1_Hyper_0_05Gray_N1_Hyper

Genes (5): C6orf62, DST, FAIM2, KIAA1549L, VGLL3
Column: 10020_2023_629_MOESM3_ESM.xlsx-AF_3b_Intersect_Sets-0Gray_N1_Hyper_0_05Gray_N1_Hyper_0_05Gray_N2plus_Hyper_2Gray_N1_Hyper_2Gray_N2plus_Hyper

Genes (5): SELENBP1, SLC7A5, TBX3, TCEA1, TMT1A
Column: 10020_2023_629_MOESM3_ESM.xlsx-AF_3b_Intersect_Sets-0Gray_N0_Hyper_2Gray_N0_Hyper_2Gray_N2plus_Hyper

Genes (5): ARL4C, ASPN, GALNT1, KREMEN1, PFKFB3
Column: 10020_2023_629_MOESM3_ESM.xlsx-AF_3b_Intersect_Sets-0Gray_N0_Hyper_0_05Gray_N0_Hyper_2Gray_N0_Hyper_2Gray_N2plus_Hyper

Genes (5): CALD1, CITED2, NAV1, TOMM7, ZNF385A
Column: 10020_2023_629_MOESM3_ESM.xlsx-AF_3b_Intersect_Sets-0Gray_N0_Hyper_0_05Gray_N0_Hyper_2Gray_N0_Hyper_2Gray_N1_Hyper

Genes (5): ACVRL1, KLF4, MMP3, PGD, SEMA3D
Column: 10020_2023_629_MOESM3_ESM.xlsx-AF_3b_Intersect_Sets-0Gray_N0_Hyper_0_05Gray_N0_Hyper_0_05Gray_N2plus_Hyper_2Gray_N0_Hyper

Genes (5): LIPA, MDK, TBC1D2B, THNSL2, TPCN1
Column: 10020_2023_629_MOESM3_ESM.xlsx-AF_3b_Intersect_Sets-0Gray_N0_Hyper_0_05Gray_N0_Hyper_0_05Gray_N1_Hyper_2Gray_N0_Hyper_2Gray_N1_Hyper

Genes (5): ENPP2, IGFBP2, PAM, PAPSS2, THBD
Column: 10020_2023_629_MOESM3_ESM.xlsx-AF_3b_Intersect_Sets-0Gray_N0_Hyper_0Gray_N2plus_Hyper_0_05Gray_N0_Hyper_0_05Gray_N1_Hyper_0_05Gray_N2plus_Hyper_2Gray_N0_Hyper_2Gray_N2plus_Hyper

Genes (5): CHPF, DNM1, IDH1, LGALS3, P4HA2
Column: 10020_2023_629_MOESM3_ESM.xlsx-AF_3b_Intersect_Sets-0Gray_N0_Hyper_0Gray_N1_Hyper_0_05Gray_N0_Hyper_2Gray_N0_Hyper_2Gray_N1_Hyper

Genes (5): AMOTL2, INHBB, MBP, PLA2R1, SELENOP
Column: 10020_2023_629_MOESM3_ESM.xlsx-AF_3b_Intersect_Sets-0Gray_N0_Hyper_0Gray_N1_Hyper_0_05Gray_N0_Hyper_0_05Gray_N1_Hyper_2Gray_N0_Hyper_2Gray_N1_Hyper_2Gray_N2plus_Hyper

Genes (5): EPHX1, FLNB, SCPEP1, TSPAN11, XPNPEP2
Column: 10020_2023_629_MOESM3_ESM.xlsx-AF_3b_Intersect_Sets-0Gray_N0_Hyper_0Gray_N1_Hyper_0Gray_N2plus_Hyper_0_05Gray_N0_Hyper_0_05Gray_N1_Hyper_2Gray_N0_Hyper_2Gray_N1_Hyper_2Gray_N2plus_Hyper

Genes (5): DLGAP4, FBXL5, PHLDA3, RNF40, TCEAL9
Column: 10020_2023_629_MOESM3_ESM.xlsx-AF_3b_Intersect_Sets-2Gray_N0_Hypo_2Gray_N2plus_Hypo

Genes (5): GBE1, PGK1, PGRMC2, PRDX6, SNX5
Column: 10020_2023_629_MOESM3_ESM.xlsx-AF_3b_Intersect_Sets-0Gray_N1_Hypo_0Gray_N2plus_Hypo_0_05Gray_N1_Hypo_0_05Gray_N2plus_Hypo_2Gray_N1_Hypo_2Gray_N2plus_Hypo

Genes (5): CCAR2, GANAB, HNRNPDL, PEA15, RALB
Column: 10020_2023_629_MOESM3_ESM.xlsx-AF_3b_Intersect_Sets-0Gray_N1_Hypo_0Gray_N2plus_Hypo_0_05Gray_N0_Hypo_0_05Gray_N1_Hypo_0_05Gray_N2plus_Hypo_2Gray_N1_Hypo_2Gray_N2plus_Hypo

Genes (5): CALM2, CBX1, EXT1, NPTN, SQSTM1
Column: 10020_2023_629_MOESM3_ESM.xlsx-AF_3b_Intersect_Sets-0Gray_N1_Hypo_0Gray_N2plus_Hypo_0_05Gray_N0_Hypo_0_05Gray_N1_Hypo_0_05Gray_N2plus_Hypo_2Gray_N0_Hypo_2Gray_N1_Hypo_2Gray_N2plus_Hypo

Genes (5): ARHGAP1, LRPPRC, PPP4R3B, PTEN, RBBP4
Column: 10020_2023_629_MOESM3_ESM.xlsx-AF_3b_Intersect_Sets-0Gray_N0_Hypo_0_05Gray_N0_Hypo_2Gray_N0_Hypo_2Gray_N1_Hypo_2Gray_N2plus_Hypo

Genes (5): ANAPC5, DIS3, HNRNPA2B1, SNRPD3, UBE2K
Column: 10020_2023_629_MOESM3_ESM.xlsx-AF_3b_Intersect_Sets-0Gray_N0_Hypo_0_05Gray_N0_Hypo_0_05Gray_N1_Hypo_2Gray_N0_Hypo_2Gray_N1_Hypo

Genes (5): CLINT1, DAZAP2, HDAC7, MAP3K7, TOP1
Column: 10020_2023_629_MOESM3_ESM.xlsx-AF_3b_Intersect_Sets-0Gray_N0_Hypo_0_05Gray_N0_Hypo_0_05Gray_N1_Hypo_0_05Gray_N2plus_Hypo_2Gray_N0_Hypo_2Gray_N1_Hypo_2Gray_N2plus_Hypo

Genes (5): DIDO1, MXD4, PDXDC1, PIEZO1, SMU1
Column: 10020_2023_629_MOESM3_ESM.xlsx-AF_3b_Intersect_Sets-0Gray_N0_Hypo_0Gray_N1_Hypo_0_05Gray_N0_Hypo_0_05Gray_N1_Hypo_2Gray_N0_Hypo

Genes (5): ACBD3, ATP5MC3, OPTN, PLRG1, WDR45B
Column: 10020_2023_629_MOESM3_ESM.xlsx-AF_3b_Intersect_Sets-0Gray_N0_Hypo_0Gray_N1_Hypo_0_05Gray_N0_Hypo_0_05Gray_N1_Hypo_0_05Gray_N2plus_Hypo_2Gray_N0_Hypo_2Gray_N1_Hypo

Genes (5): MCFD2, PCYT1A, SEC63, SHC1, UBE2R2
Column: 10020_2023_629_MOESM3_ESM.xlsx-AF_3b_Intersect_Sets-0Gray_N0_Hypo_0Gray_N1_Hypo_0Gray_N2plus_Hypo_0_05Gray_N1_Hypo_0_05Gray_N2plus_Hypo_2Gray_N0_Hypo_2Gray_N1_Hypo_2Gray_N2plus_Hypo

Paper: PMC10061869
